Paper: PMC11612475
Gene lists read by software from the paper's tables and supplementary files (Rummagene). Names were converted to human gene symbols, whatever the organism studied; row order is not kept.

Column: 43856_2024_687_MOESM2_ESM.pdf-1-TP53
Genes (19): EGFR, CHEK2, TERT, ESR1, NF1, ATM, ARID1A, MTOR, PTEN, BRCA2, ROS1, ERBB2, APC, AR, BRCA1, RB1, PIK3CA, NOTCH1, CDH1

Column: 43856_2024_687_MOESM2_ESM.pdf-1-TP53_1
Genes (19): MTOR, ERBB2, AR, NOTCH1, BRAF, ARID1A, MET, EGFR, ATM, BRCA2, PTEN, NF1, ALK, APC, RB1, PIK3CA, MSH6, MSH2, TERT

Column: 43856_2024_687_MOESM2_ESM.pdf-2-TP53
Genes (16): NOTCH1, ATM, BRCA2, MSH6, AR, TERT, MTOR, PIK3CA, ARID1A, APC, NF1, MSH2, PTEN, MET, EGFR, BRAF

Column: 43856_2024_687_MOESM2_ESM.pdf-3-HRR_Genes
Genes (7): RAD51D, BRCA1, PALB2, BRCA2, ATM, CHEK2, CDK12
